Source: Rummagene, which extracts columns of genes from supplementary tables. Genes are given as human symbols even where the study used another organism, and not in the table's order.

Genes (19): NFATC2, NFATC4, BCL6, LEF1, STAT6, PPP3CB, EP300, IRF5, CEBPB, FOXO3, MEF2A, IFNAR2, CREB1, IRF7, CDKN2D, NFKB1, FOXO1, PIAS1, STAT5B
Column: DataSheet_3.xlsx-Figure5C-Figure5C
Caption: The data saturation ( Supplementary Figure 2 ) and the expression abundance analysis ( **Supplementary Figure 3A**)  Click here for additional data file

Paper: PMC9595600
